Paper: PMC9561087
Gene lists read by software from the paper's tables and supplementary files (Rummagene). Names were converted to human gene symbols, whatever the organism studied; row order is not kept.

Column: Table1.XLS-Sheet1-CD151
Caption: Click here for additional data file
Genes (30): DSP PLEC ITGA3 KRT10 KRT1 ITGB4 SERPINB8 MMP1 KLHL24 FLG2 LAMA3 FLG PLOD3 DSG1 LAMC2 FERMT1 PKP1 KRT5 TGM5 JUP CDSN LAMB3 KRT14 CSTA COL17A1 DST COL7A1 ITGA6 EXPH5 CHST8
